Paper: PMC11638974
Source: Rummagene, which extracts columns of genes from supplementary tables. Genes are given as human symbols even where the study used another organism, and not in the table's order.

Column: ltae009.nxml-Table_1-Gene_Symbol
Genes (6): LCP2 SYK PIK3CG PTEN PIK3CD PIK3R1
